Paper: PMC12391379
Gene lists read by software from the paper's tables and supplementary files (Rummagene). Names were converted to human gene symbols, whatever the organism studied; row order is not kept.

Column: 41467_2025_63405_MOESM1_ESM.pdf-11-SUM-159PTSUM-159PT
Genes (11): ARMC8, ATF5, CDH13, DHX34, DR1, GDAP2, MBOAT7, NBPF1, RPS14, RSU1, ZNF33B
